Paper: PMC6181375
Gene lists read by software from the paper's tables and supplementary files (Rummagene). Names were converted to human gene symbols, whatever the organism studied; row order is not kept.

Column: pone.0205449.s001.xlsx-Sheet1-supplementary_1_The_metformin_signature
Caption: and control cells. A total of 254 genes were selected as the metformin signature (**S1 Table**)  The metformin signature.The gene signature extracted from metformin-treated LoVo cells.(XLSX)  Click here for additional data file
Genes (185): HENMT1 NIPAL3 RPL18 PEX13 ISG15 CSTF3 DSG3 TM2D3 DUSP6 ZNF207 EIF1 CHAC1 ZG16 PPP2R5C ZBTB10 VASH2 ITPRID2 CCDC71L BCL10 RORA PAX6 ZC3H12D NR4A1 INHBA CYP3A5 TUBD1 B3GALT5 CCL26 PIGW CACNG6 GPR101 ASTE1 RAB27A HNRNPH3 MYCN PTGER4 FBXO5 CDKL3 CLRN3 LRIG2 CCDC198 PIGM TET2 CXCL3 LDLR PRDM1 CHD2 DLG1 CYBA SACK1C SNTG2 MB21D2 C2CD4A TMEM170B FOXN2 ZC3HAV1 GET1 JKAMP SIRPB1 PLEKHF2 DIDO1 CDYL FOS KMT5B SFT2D1 ATF3 SPC25 HNMT NCOA5 BCL2L11 RBM39 MAT2A RPS14 ATAD2 NECAP2 KLF11 STK17B NR4A2 MARCKS PCK1 SRSF6 ALG2 HAPLN1 B4GALT6 HAVCR1 RFTN2 C20orf202 HNRNPA0 EPHB3 CXCL5 NDRG1 KRTAP4-1 TNRC6A KRT40 EIF5 SLC39A8 IL2 SRSF3 CXCR4 FAM217B ZNF710 TMEM219 CCL20 SFXN1 ALDOC TSEN2 DDX3X LCMT2 BNIP3L TBK1 HSPA6 CERK ENPP5 KLB CIRBP H4C11 GADD45B HMGCR BNIP1 CAMSAP2 REEP1 HERPUD1 VANGL1 LFNG SLC16A6 SRSF1 RPS27A RPL37A DNAJB1 NDUFA10 SIK1 SART3 SLC24A1 ZBED8 PPP1R10 SUN1 TBC1D20 PFKFB4 MAP3K8 CTTN GRM5 RTN4IP1 HILPDA CCNE2 CUL5 CDK19 RBM8A MT1X REXO2 PTK7 IL37 RFXAP H2BC1 RBBP6 FNIP1 NACA CCN2 PSMA3 RHOV EIF1AD PTPN22 IFT25 UBXN1 MT-ND6 EGR1 LEKR1 SLC38A2 DGKE IREB2 HAS3 ITGAX RAB40B RPRD2 PAFAH1B1 CREBRF ARB2A SNX5 ID3 HBS1L NOX1 ANKRD37 RPS19 ZNF124 GNB5 CUL3
